Source: Rummagene, which extracts columns of genes from supplementary tables. Genes are given as human symbols even where the study used another organism, and not in the table's order.

Genes (6): CD14 CD19 ITGA2B L1CAM PECAM1 SLC1A3
Column: ijms-22-09011.nxml--Unnamed_0
Caption: could provide more detailed information about the processes taking place in MS (Figure 2, **Table 2**)  Immune and brain-derived EV markers and their roles in MSL1CAMGLASTCD11b/cIB4CD31CD14CCR5 CCR3CD19CD41

Paper: PMC8396540
